Paper: PMC6269355
Gene lists read by software from the paper's tables and supplementary files (Rummagene). Names were converted to human gene symbols, whatever the organism studied; row order is not kept.

Column: 10616_2018_244_MOESM3_ESM.xlsx-Sheet1-Proteins; 10616_2018_244_MOESM3_ESM.xlsx-Sheet1-Proteins_1; 10616_2018_244_MOESM3_ESM.xlsx-Sheet1-Proteins_2; 10616_2018_244_MOESM3_ESM.xlsx-Sheet1-Proteins_3
Caption: Supplemental Table S3. Paired comparisons between the proteins expression levels of the infected, post treatment and non-infected cells. Paired comparison between the protein levels of infected vs. non-infected (n=13) samples, infected vs. post treatment (n=15) samples and post treatment vs. non-infected (n=12) using the Wilcoxon signed-rank test. The median expression is showed for the samples in each comparison (XLSX 52 kb)
Genes (170): ACTB, ADAR, AIFM1, AKR1C3, AKT1S1, ARC, ASH2L, ASNS, ASS1, ATF3, ATG7, ATM, AXL, BAD, BAK1, BAX, BCL2, BCL2L1, BCL2L11, BECN1, BID, BMI1, BRAF, BRCA2, BRD4, CASP3, CASP9, CAV1, CBL, CCNB1, CCND1, CCND3, CCNE1, CD274, CD44, CD74, CD86, CDK1, CDK2, CDK4, CDKN1B, CDKN2A, CDX2, CHEK1, CHEK2, CLPP, COL6A1, COPS5, CREB1, CTNNB1, CTSG, DDX17, DLX1, DUSP6, EGLN1, EIF2AK2, EIF2S1, EIF4E, EIF4EBP1, EIF4G2, ELANE, ELAVL1, EP300, ERBB2, ERG, ERN1, FLI1, FN1, FOXO3, FZR1, GAB2, GATA1, H3-4, HDAC1, HDAC2, HDAC3, HDAC6, HIF1A, HNRNPK, HSF1, HSPA5, HSPB1, IGF1R, IGFBP2, INPPL1, ITGA2, ITGAL, JMJD6, KDM1A, KDR, KEAP1, KIT, LCK, LEF1, LYN, MAP2K1, MAPK1, MAPK14, MAPK9, MCL1, MDM2, MDM4, MEF2C, MSI2, MTOR, NF2, NOTCH3, NPM1, NR4A1, NUCLEOLIN, PARK7, PARP1, PDK1, PECAM1, PIK3CA, PIM1, PIM2, PLK1, PPARA, PPARG, PRKCA, PSMB9, PTEN, PTGS2, PTK2, PTPN11, RB1, RELA, RICTOR, RPS6, RPS6KB1, RPTOR, SIRT1, SIRT6, SMAD1, SMAD2, SMAD3, SMAD4, SMAD5, SMAD6, SOCS2, SPARC, SPI1, SPP1, SQSTM1, SRC, SSBP2, STAT1, STAT3, STAT5A, STK11, STK4, STMN1, SYK, TAPBP, TCF4, TGM2, TMEM102, TNK1, TP53, TRIM24, TSC1, TSC2, TYRO3, VHL, WEE1, XIAP, XPO1, YES1, YWHAE

Column: 10616_2018_244_MOESM2_ESM.xlsx-Sheet1-Protein_Name_Rosetta_Stone
Caption: Supplemental Table S2. A “Rosetta Stone” of the antibody and protein nomenclature. This table contains information about the RPPA modified antibody name, the HUGO gene symbol and post-translational modification, and the MiMI and the full protein name. Secondary, RPPA staining details contain information about the manufacturer of each antibody, together with the antibody name, the antibody source, catalog number, and the primary and secondary antibody dilutions (XLSX 35 kb)
Genes (171): ACTB, ADAR, AIFM1, AKR1C3, AKT1S1, ARC, ASH2L, ASNS, ASS1, ATF3, ATG7, ATM, AXL, BAD, BAK1, BAX, BCL2, BCL2L1, BCL2L11, BECN1, BID, BIRC2, BMI1, BRAF, BRCA2, BRD4, CASP3, CASP9, CAV1, CBL, CCNB1, CCND1, CCND3, CCNE1, CD274, CD44, CD74, CD86, CDK1, CDK2, CDK4, CDKN1B, CDKN2A, CDX2, CHEK1, CHEK2, CLPP, COL6A1, COPS5, CREB1, CTNNB1, CTSG, DDX17, DLX1, DUSP6, EGLN1, EIF2AK2, EIF2S1, EIF4E, EIF4EBP1, EIF4G2, ELANE, ELAVL1, EP300, ERBB2, ERN1, FLI1, FN1, FOXO3, FZR1, GAB2, GATA1, GATA3, H3-4, HDAC1, HDAC2, HDAC3, HDAC6, HIF1A, HNRNPK, HSF1, HSPA5, HSPB1, IGF1R, IGFBP2, INPPL1, ITGA2, ITGAL, JMJD6, KDM1A, KDR, KEAP1, KIT, LCK, LEF1, LYN, MAP2K7, MAPK1, MAPK14, MAPK9, MCL1, MDM2, MDM4, MEF2C, MSI2, MTOR, NF2, NOTCH3, NR4A1, NUCLEOLIN, ODC1, PARK7, PARP1, PDK1, PECAM1, PIK3CA, PIM1, PIM2, PLK1, PPARA, PPARG, PRKCA, PSMB9, PTEN, PTGS2, PTK2, PTPN11, RB1, RELA, RICTOR, RPS6, RPS6KB1, RPTOR, SIRT1, SIRT6, SMAD1, SMAD2, SMAD3, SMAD4, SMAD5, SMAD6, SOCS2, SPARC, SPI1, SPP1, SQSTM1, SRC, SSBP2, STAT1, STAT3, STAT5A, STK11, STK4, STMN1, SYK, TAPBP, TCF4, TGM2, TMEM102, TNK1, TP53, TRIM24, TSC1, TSC2, TYRO3, VHL, WEE1, XIAP, XPO1, YES1, YWHAE

Column: 10616_2018_244_MOESM2_ESM.xlsx-Sheet1-Unnamed_1
Genes (170): ACTB, ADAR, AIFM1, AKR1C3, AKT1S1, ARC, ASH2L, ASNS, ASS1, ATF3, ATG7, ATM, AXL, BAD, BAK1, BAX, BCL2, BCL2L1, BCL2L11, BECN1, BID, BIRC2, BMI1, BRAF, BRCA2, BRD4, CASP3, CASP9, CAV1, CBL, CCNB1, CCND1, CCND3, CCNE1, CD274, CD44, CD74, CD86, CDK1, CDK2, CDK4, CDKN1B, CDKN2A, CDX2, CHEK1, CHEK2, CLPP, COL6A1, COPS5, CREB1, CTNNB1, CTSG, DDX17, DLX1, DUSP6, EGLN1, EIF2AK2, EIF2S1, EIF4E, EIF4EBP1, EIF4G2, ELANE, ELAVL1, EP300, ERBB2, ERG, ERN1, FLII, FN1, FOXO3, FZR1, GAB2, GATA1, GATA3, H3-4, HDAC1, HDAC2, HDAC3, HDAC6, HIF1A, HNRNPK, HSF1, HSPA5, HSPB1, IGF1R, IGFBP2, INPPL1, ITGAL, JMJD6, KDM1A, KDR, KEAP1, KIT, LCK, LEF1, LYN, MAP2K1, MAPK1, MAPK14, MAPK9, MCL1, MDM2, MDM4, MEF2C, MSI2, MTOR, NF2, NOTCH3, NR4A1, NUCLEOLIN, ODC1, PARK7, PARP1, PDK1, PECAM1, PIK3CA, PIM1, PIM2, PLK1, PPARG, PRKCA, PSMB9, PTEN, PTGS2, PTK2, PTPN11, RB1, RELA, RICTOR, RPS6, RPS6KB1, RPTOR, SIRT1, SIRT6, SMAD1, SMAD2, SMAD3, SMAD4, SMAD5, SMAD6, SOCS2, SPARC, SPI1, SPP1, SQSTM1, SRC, SSBP2, STAT1, STAT3, STAT5A, STK11, STK4, STMN1, SYK, TAPBP, TCF4, TGM2, TMEM102, TNK1, TP53, TRIM24, TSC1, TSC2, TYRO3, VHL, WEE1, XIAP, XPO1, YES1, YWHAE

Column: 10616_2018_244_MOESM2_ESM.xlsx-Sheet1-Unnamed_2
Genes (181): ACTB, ADAR, AIFM1, AKR1C3, AKT1, AKT1S1, ARC, ASH2L, ASNS, ASS1, ATF3, ATG7, ATM, AXL, BAD, BAK1, BAX, BCL2, BCL2L1, BCL2L11, BECN1, BID, BIRC2, BMI1, BRAF, BRCA2, BRD4, CASP3, CASP7, CASP9, CAV1, CBL, CCNB1, CCND1, CCND3, CCNE1, CD274, CD44, CD74, CD86, CDK2, CDK4, CDKN1B, CDKN2A, CDX2, CHEK1, CHEK2, CLPP, COL6A1, COPS5, CREB1, CTNNB1, CTSG, DDX17, DLX1, DUSP6, EGLN1, EIF2AK2, EIF2S1, EIF4E, EIF4EBP1, EIF4G2, ELANE, ELAVL1, EP300, ERBB2, ERG, ERN1, FLI1, FN1, FOXO3, FZR1, GAB2, GATA1, GATA3, H3-4, HDAC1, HDAC2, HDAC3, HDAC6, HIF1A, HNRNPK, HSF1, HSP90AA1, HSPA1A, HSPA5, HSPB1, IGF1R, IGFBP2, INPPL1, ITGA2, ITGAL, JMJD6, JUN, KDM1A, KDR, KEAP1, KIT, LCK, LEF1, LYN, MAP2K1, MAPK1, MAPK14, MAPK8, MAPK9, MCL1, MDM2, MDM4, MEF2C, MSI2, MTOR, NF2, NFKB1, NOTCH1, NOTCH3, NPM1, NR4A1, NUCLEOLIN, ODC1, PARK7, PARP1, PDK1, PECAM1, PIK3CA, PIM1, PIM2, PLK1, PPARG, PRKCA, PRKCD, PSMB9, PTEN, PTGS2, PTK2, PTPN11, RB1, RICTOR, RPS6, RPS6KB1, RPTOR, SIRT1, SIRT6, SMAD1, SMAD2, SMAD3, SMAD4, SMAD5, SMAD6, SOCS2, SPARC, SPI1, SPP1, SQSTM1, SRC, SSBP2, STAT1, STAT3, STAT5A, STAT6, STK11, STK4, STMN1, SYK, TAPBP, TCF4, TGM2, TMEM102, TNK1, TP53, TRIM24, TSC1, TSC2, TYRO3, VHL, WEE1, XIAP, XPO1, YAP1, YES1, YWHAE
